Paper: PMC9019158
Source: Rummagene, which extracts columns of genes from supplementary tables. Genes are given as human symbols even where the study used another organism, and not in the table's order.

Column: fimmu-13-861459.nxml--id
Caption: differentially expressed genes, we placed the details of externally validated differentially expressed genes in **Table 3**  List of differentially expressed genes by high-throughput sequencingGTSF1CSF1RSIGLEC7SIRPB2ANXA9OLIG1PLXNB1USHBP1CFAP53TNFSF8LPIN3ZNF610C18orf65PTH2PAX3CISD2PI15SKIDA1ABCA5ADGRE1PLCB2CCKHSPD1DOCK5ZNF215PLCD3ANKRD13CANK3PAMR1SMPDL3BLIMD2HIST1H3HTNS1MED12LPTCRAGTSF1LMATR3CCL28RASSF5OR2J2CAB39SLAZNF493XRCC6BP1ATG12PNPLA5CD300ASPOPLVAMP1LYZRBKSSORL1RSPO4TIGITPCDH8TBX5STON1-GTF2A1LFOXF2CATSPER3TCN1CEACAM21PTTG1IGDCC3PNPLA6LYNZNF717CTRB1MAMLD1APOBEC3BTEN1SIID4LOC728485POTEITTC30ASLC1A4TSC22D1SH3BP1UBCWASMMP26NUP210STOX2ERO1LDIXDC1RMND5ATACC3LOH12CR1MT1EOR10G8ABRACLCYP26B1DRC7NLRC4ZNF154WFIKKN2PAX7DDA1ZMIZ2
Genes (97): ABCA5 ABRACL ADGRE1 ANK3 ANKRD13C ANXA9 APOBEC3B ATG12 ATP23 BORCS5 CAB39 CATSPER3 CCK CCL28 CD300A CEACAM21 CFAP53 CISD2 CSF1R CTRB1 CYP26B1 DDA1 DIXDC1 DOCK5 DRC7 ERO1A FOXF2 GTSF1 GTSF1L H3C10 HSPD1 ID4 IFT70A IGDCC3 LIMD2 LPIN3 LYN LYZ MAMLD1 MATR3 MED12L MMP26 MT1E NLRC4 NUP210 OLIG1 OR10G8 OR2J2 PAMR1 PAX3 PAX7 PCDH8 PI15 PLCB2 PLCD3 PLXNB1 PNPLA5 PNPLA6 POTEI PTCRA PTH2 PTTG1 RASSF5 RBKS RMND5A RSPO4 SH3BP1 SI SIGLEC7 SIRPB2 SKIDA1 SLA SLC1A4 SMPDL3B SORL1 SPOPL STON1-GTF2A1L STOX2 TACC3 TBX5 TCN1 TEN1 TIGIT TNFSF8 TNS1 TSC22D1 UBC USHBP1 VAMP1 WAS WFIKKN2 ZMIZ2 ZNF154 ZNF215 ZNF493 ZNF610 ZNF717
